Gene lists read by software from the paper's tables and supplementary files (Rummagene). Names were converted to human gene symbols, whatever the organism studied; row order is not kept.

Genes (2197): A2ML1 A3GALT2 A4GALT AAK1 ABAT ABCA12 ABCA13 ABCA6 ABCB1 ABCC3 ABCC8 ABCD2 ABCF3 ABHD15 ABHD17C ABHD5 ABHD6 ABI3BP ABTB3 ACAA1 ACACB ACADSB ACAN ACAT2 ACE2 ACER1 ACOX2 ACOXL ACP3 ACSL4 ACSL5 ACSM3 ACSS3 ACTL6B ADA ADAD1 ADAM12 ADAM8 ADAMDEC1 ADAMTS12 ADAMTS14 ADAMTS16 ADAMTS18 ADAMTS19 ADAMTS20 ADAMTS6 ADAMTS7 ADAMTSL2 ADAP2 ADCY1 ADD2 ADGRB1 ADGRB2 ADGRB3 ADGRF1 ADGRF4 ADGRG1 ADGRG2 ADGRG6 ADGRL3 ADGRL4 ADGRV1 ADI1 ADTRP AFF1 AFP AGAP3 AGR2 AGR3 AGTR2 AHCY AHCYL2 AHNAK2 AHRR AK4 AKAP6 AKR1B1 AKR1D1 ALAS1 ALB ALCAM ALDH1A2 ALDOB ALDOC ALG12 ALK ALOX12 ALOX12B ALPL ALS2CL AMBP AMDHD1 AMMECR1 ANGPT1 ANK3 ANKH ANKLE1 ANKRD22 ANKRD24 ANKRD33B ANKRD35 ANKRD37 ANKRD44 ANKS4B ANLN ANO5 ANXA1 ANXA7 AOC1 AP2M1 AP5B1 AP5S1 APLP1 APOA1 APOB APOBEC1 APOBR APOD APOLD1 AQP1 AQP3 AQP5 AR ARAP2 AREG ARFGEF3 ARFRP1 ARG1 ARG2 ARHGAP11A ARHGAP21 ARHGAP27 ARHGAP28 ARHGAP33 ARHGAP45 ARHGEF26 ARHGEF3 ARHGEF4 ARHGEF6 ARL15 ARMC10 ARMC12 ARNT2 ARPP21 ARRB1 ARSB ARSI ARSL ASB2 ASCL1 ASIC1 ASPA ASPG ASPM ASPN ASPNAT ASPRV1 ASTN1 ASTN2 ASXL3 ATAD2 ATAD5 ATCAY ATF3 ATF7IP2 ATG16L1 ATG4D ATG9B ATP12A ATP13A4 ATP1B3 ATP2A3 ATP5F1D ATP5ME ATP6V1B1 ATP6V1C2 ATRNL1 AVPI1 AXDND1 AZGP1 B2M B3GALT1 B3GALT5 B3GAT2 B3GNT3 B3GNT9 B4GALNT2 B4GALNT3 B4GALNT4 B4GALT5 B4GAT1 BAIAP2 BAMBI BARX2 BASP1 BAZ1A BBOX1 BCAS1 BCAT1 BCHE BCKDK BCL2 BCL2L14 BCL2L15 BCL6 BCO2 BDKRB1 BDKRB2 BEGAIN BFSP1 BHLHE40 BHLHE41 BICDL2 BIRC5 BLM BLNK BMAL1 BMP2 BMP3 BMP7 BMP8A BMPR1B BNIPL BPGM BPIFB6 BRCA1 BRCA2 BST1 BTBD17 BTBD6 BTC BUB1 BUB1B BUD23 C1QL3 C1QTNF1 C1QTNF4 C1QTNF6 C1QTNF9 C5AR2 CA12 CA3 CA4 CABP1 CACFD1 CACNA1S CADPS CALCOCO1 CALN1 CAMK2B CAMK4 CAPN1 CAPN13 CAPN14 CAPN6 CAPNS2 CARD14 CASP8 CASS4 CAST CASTOR1 CAV1 CAV2 CBLN2 CBLN4 CBR3 CBR4 CBX5 CBX7 CCDC107 CCDC136 CCDC141 CCDC146 CCDC154 CCDC160 CCDC167 CCDC184 CCDC69 CCDC73 CCDC74B CCDC85A CCL21 CCL22 CCL26 CCN6 CCNA2 CCNB1 CCNE2 CCNF CCNYL1 CCR4 CCR6 CCR8 CCS CD14 CD177 CD209 CD24 CD28 CD300LG CD38 CD4 CD40LG CD6 CD69 CD7 CD74 CD80 CD82 CD86 CDA CDC25A CDC42BPG CDCA2 CDCA7 CDCA8 CDH13 CDH16 CDH2 CDH8 CDK1 CDK5R1 CDKN1A CDKN1C CDKN2B CDO1 CDON CEACAM19 CEBPA CEBPD CELF2 CELF3 CELF5 CEMIP CENATAC CENPE CENPF CENPK CENPL CENPN CEP290 CEP55 CEP72 CERS1 CERS3 CERS6 CES2 CFAP54 CFD CFI CFTR CHADL CHAF1B CHAT CHCHD1 CHCHD5 CHCHD6 CHGB CHID1 CHODL CHP2 CHRM2 CHRM3 CHRNA3 CHRNB2 CHST1 CHST4 CHST8 CIART CIT CITED2 CKAP2 CKAP2L CKAP4 CKMT1A CLCA1 CLCA2 CLCN5 CLDN1 CLDN16 CLDN17 CLDN18 CLDN4 CLDN8 CLEC11A CLEC14A CLEC3B CLEC4F CLEC4G CLEC9A CLGN CLIC2 CLIC3 CLIP1 CLIP4 CLMN CLN8 CLNK CLRN3 CLSPN CLTB CLVS1 CMKLR1 CMKLR2 CMPK2 CMTM4 CNFN CNIH2 CNIH3 CNKSR2 CNN1 CNNM1 CNPY1 CNTLN CNTN2 CNTN3 CNTN4 CNTNAP2 CNTNAP4 CNTNAP5 COBL COCH COIL COL11A1 COL13A1 COL15A1 COL16A1 COL17A1 COL20A1 COL21A1 COL22A1 COL25A1 COL26A1 COL27A1 COL4A5 COL5A2 COL6A6 COL7A1 COL8A1 COL9A1 COL9A2 COL9A3 COMMD4 COPS9 COQ6 COQ8A COQ9 CORIN CORO6 CPE CPEB2 CPLX2 CPM CPT1A CR2 CRABP1 CRACD CRACR2B CRB1 CREB3L3 CRISP3 CRISPLD1 CRISPLD2 CRLF1 CRMP1 CRNN CROCC CROCC2 CROT CRTAC1 CRYBG2 CRYGN CRYL1 CSDC2 CSF2RB CSKMT CSMD1 CSRNP1 CSRNP3 CSRP1 CSTA CTHRC1 CTLA4 CTNNA2 CTNND2 CTPS1 CTSC CUL7 CUX2 CWF19L1 CWH43 CXCL12 CXCL13 CXCL14 CXCL17 CXCR2 CYFIP2 CYS1 CYSRT1 DAB1 DAG1 DAPL1 DAPP1 DBP DCLK1 DCX DDAH2 DDC DDIT4L DDX4 DECR1 DEDD2 DEGS2 DENND2C DEPDC1 DES DGKG DHRS3 DHRS7 DHRS9 DHX58 DIAPH2 DIAPH3 DIPK1A DIPK1B DIPK1C DIRAS1 DIRAS3 DISP2 DLGAP1 DLGAP5 DLK1 DLX1 DMAC1 DMKN DMPK DMXL2 DNAAF3 DNAH17 DNAH7 DNAJC22 DNASE1L2 DNASE1L3 DNLZ DOCK10 DOK5 DPF1 DPP10 DPP4 DPP6 DPT DPYSL4 DPYSL5 DRC12 DRP2 DSC3 DSG1 DSG3 DSP DTD1 DTL DTX3L DUOX1 DUOX2 DUOXA1 DUOXA2 DUSP1 DUSP14 DUSP4 DUSP9 DUT DVL1 DYNC1I1 DYRK2 E2F1 E2F2 E2F7 EBF4 EBI3 ECHS1 ECM1 ECM2 EDAR EDEM1 EDIL3 EDN1 EDN3 EDNRB EEF1D EEFSEC EFCAB13 EFHC2 EFR3B EGF EGFL6 EGFR EGLN3 EGR1 ELAPOR1 ELAVL2 ELAVL3 ELAVL4 ELF5 ELL2 ELMO1 EMB EMID1 EMILIN1 EMILIN3 EML1 EML6 EMP1 ENDOU ENPEP ENPP2 ENPP3 ENTPD5 EPAS1 EPB41L3 EPB41L4B EPB41L5 EPCAM EPHA1 EPHA10 EPHA2 EPHA3 EPHA4 EPHA5 EPHA6 EPHA7 EPHB2 EPHB6 EPHX1 EPHX2 EPHX3 EPS8L1 EPS8L2 EPSTI1 EQTN ERBB4 ERC2 ERCC6L EREG ESPL1 ESRRA ESYT3 ETFB ETHE1 ETNK2 ETV1 ETV4 EVI2A EVPL EXO1 EXPH5 EYA2 EYA4 F5 F8 FA2H FABP1 FABP3 FABP5 FABP7 FADS1 FAM107A FAM107B FAM110A FAM111B FAM162A FAM163A FAM167A FAM169A FAM171A2 FAM171B FAM174B FAM178B FAM180A FAM184B FAM234A FAM3B FAM3D FANCD2 FANCF FAR2 FAT2 FAT3 FAU FBN2 FBN3 FBP2 FBXL22 FBXO17 FBXO32 FBXO33 FBXO47 FBXW8 FCN1 FGA FGD2 FGF13 FGF14 FGF9 FGFBP1 FGFR4 FGL2 FHDC1 FHIP1A FHL5 FKBP5 FKBP8 FKBP9 FLT1 FLT3 FLT3LG FMN1 FMN2 FMO5 FN3KRP FNBP1 FOS FOSL2 FOXA2 FOXA3 FPGS FRAS1 FREM1 FRK FRMD4B FRMPD1 FRMPD4 FRRS1 FSD1 FSTL4 FSTL5 FUT4 FXYD1 FZD1 FZD5 G0S2 GABRA1 GABRA2 GABRB2 GABRB3 GABRG2 GABRG3 GABRP GAL GAL3ST2 GALNT13 GALNT15 GALNT17 GALNT5 GALNT8 GALR2 GAP43 GAPT GARNL3 GAS1 GAS2L3 GASK1B GATA4 GATA5 GATA6 GC GCLM GCNT3 GCNT4 GCNT7 GDAP1L1 GDF6 GDPD5 GFRA1 GGT6 GIPC1 GJA1 GJA9 GJB1 GJB2 GJB5 GJB6 GJC2 GKN1 GKN2 GLDC GLP1R GLP2R GLRX GLT1D1 GLYCTK GNA14 GNA15 GNB1L GNE GNG2 GNG4 GNPTAB GP2 GPA33 GPAT3 GPC2 GPC5 GPC6 GPM6B GPNMB GPR137B GPR137C GPR155 GPR157 GPR161 GPR17 GPR179 GPR22 GPR34 GPR75 GPR82 GPR85 GPR87 GPT GPX2 GPX3 GPX4 GPX7 GPX8 GRAMD1B GRB7 GREB1 GREM1 GRHL1 GRHL2 GRHL3 GRIA1 GRIA2 GRIA4 GRID2 GRIK2 GRIK3 GRM4 GSDMC GSR GSTM3 GXYLT2 GYG2 HABP2 HACL2 HADH HAPLN1 HARS2 HAS2 HAS3 HAVCR2 HBEGF HCAR2 HCN4 HDAC11 HEBP2 HECW1 HECW2 HELLS HERC5 HERC6 HES6 HFM1 HGFAC HHIP HIGD1A HK2 HKDC1 HLF HMCN1 HMCN2 HMGA2 HMGB3 HMGCS2 HMGN1 HMMR HMOX2 HMX2 HNF1A HNF1B HNF4A HNF4G HOOK1 HOPX HOXA2 HOXA3 HOXB2 HOXB8 HOXD9 HPGDS HPN HPSE HPSE2 HR HRAS HS3ST3A1 HS3ST4 HS3ST6 HS6ST2 HSBP1L1 HSD17B2 HSH2D HSPA4L HSPA6 HSPB1 HSPB8 HTATIP2 HTR1B HTR2A HTRA1 HUNK HYDIN ICOS IDE IER3 IFI44 IFI44L IFI6 IFIH1 IFIT2 IFIT3 IFITM5 IFNAR2 IFNGR1 IFRD1 IGDCC4 IGF1 IGF2 IGF2BP1 IGF2BP2 IGF2BP3 IGFBP2 IGFBP3 IGFBP6 IGIP IGSF10 IGSF9B IKZF2 IL16 IL17RE IL17REL IL18 IL1R2 IL1RAP IL1RN IL20RA IL20RB IL23R IL2RA IL31RA IL36B IL36R IL36RN IL6R IL7R IMPA2 INA ING5 INHBB INKA2 INPP5J INSM1 INSYN2A IQGAP2 IRAG1 IRAG2 IRF2 IRF2BPL IRF6 IRF7 IRF8 IRF9 IRS2 IRX5 IRX6 ISG15 ISL1 ISM1 ISYNA1 ITGA2 ITGA7 ITGA8 ITGB4 ITGB7 ITIH2 ITIH3 ITIH5 ITPK1 ITPKC ITPRID1 IVD IVL JAG1 JAG2 JAKMIP2 JMY JPH4 JPT1 JUN JUNB JUP KANK4 KCNA3 KCNB2 KCND2 KCND3 KCNE5 KCNF1 KCNG1 KCNG3 KCNH8 KCNIP1 KCNJ11 KCNJ15 KCNJ3 KCNK13 KCNK2 KCNK5 KCNK7 KCNK9 KCNMB1 KCNQ2 KCNT1 KCTD12 KCTD8 KHDRBS3 KIAA1549L KIAA2012 KIF11 KIF12 KIF14 KIF15 KIF18A KIF20A KIF20B KIF21B KIF22 KIF23 KIF26A KIF26B KIF2C KIF3C KIF4A KIF5A KIF5C KIFC3 KITLG KLC3 KLF4 KLF5 KLF9 KLHL21 KLHL22 KLHL31 KLHL33 KLK10 KLK11 KLK12 KLK13 KLK14 KLK9 KNG1 KNL1 KNTC1 KPNA2 KPNA4 KRAS KRT14 KRT18 KRT23 KRT3 KRT35 KRT36 KRT4 KRT5 KRT6A KRT7 KRT78 KRT8 KRT80 KRTCAP3 KRTDAP L1CAM LACC1 LAD1 LAMA1 LAMA3 LAMB3 LAMC2 LAMP3 LAMTOR4 LARGE2 LDHD LDOC1 LGALS3 LGALS3BP LGALS7 LGALSL LGI1 LGI2 LGR5 LHFPL2 LHFPL4 LIMS2 LIN7A LIPK LIPN LIX1 LMO1 LMO2 LMO7 LMOD1 LMTK2 LONRF2 LOX LOXL4 LPAR4 LPAR6 LPIN3 LPO LRATD1 LRCH2 LRG1 LRP1B LRP2 LRP3 LRP4 LRP8 LRRC17 LRRC2 LRRC26 LRRC34 LRRC36 LRRC4B LRRC4C LRRC66 LRRN3 LRRTM1 LSM11 LSMEM1 LTB4R2 LXN LY6D LY6E LY6G6C LYNX1 LYPD2 LYPD3 LYPD5 MAB21L1 MACC1 MACROD1 MAF1 MAFB MAGI3 MAGIX MAL MALL MAP1A MAP3K15 MAP3K5 MAP3K9 MAP6 MAP7D3 MAP9 MAPK10 MAPK13 MAPK15 MAPK4 MAPKAPK3 MASTL MAT2A MATN2 MBD2 MBLAC1 MBNL1 MBOAT2 MCEE MCF2L MCF2L2 MCM10 MCOLN2 MDGA2 MDK MEDAG MEGF9 MEST METRNL METTL22 METTL24 MEX3A MFAP3 MFAP3L MFAP5 MFGE8 MFHAS1 MGAT5B MGLL MGMT MGP MGST1 MGST2 MIB2 MILR1 MINAR2 MINK1 MIS18BP1 MKI67 MLLT11 MLXIP MLYCD MMACHC MMEL1 MMP11 MMP16 MMRN1 MMRN2 MN1 MNMIP1 MNX1 MOB2 MOCS1 MOGAT1 MOXD1 MPC1 MPP7 MPPED1 MPZL2 MPZL3 MRAP2 MRC1 MRGPRF MRO MROH6 MRPL2 MRPL23 MRPL27 MRPL28 MRPL33 MS4A13 MSC MSLN MST1R MT-CO1 MT-CO2 MT-CO3 MT-CYB MTCL3 MTCP1 MTHFD1 MTR MUC1 MUC13 MUC15 MUC20 MUC21 MUC4 MUC5AC MUC6 MUSTN1 MVD MVK MX1 MX2 MXD1 MYADM MYBL2 MYBPC1 MYBPC2 MYEF2 MYH10 MYH11 MYH14 MYH8 MYL11 MYL2 MYL4 MYL6B MYO15A MYO16 MYO3B MYO5B MYO5C MYO6 MYOC MYORG MYRF MYT1 MYT1L MYZAP N4BP3 NAALAD2 NAALADL2 NABP1 NACC2 NALF1 NAPRT NAT14 NCAM1 NCAM2 NCAN NCAPG NCAPH NCCRP1 NCMAP NDC80 NDNF NDRG1 NDRG4 NDUFA13 NDUFB10 NDUFS4 NDUFS7 NEB NEBL NECAP1 NECTIN4 NEDD8 NEGR1 NEIL3 NEK2 NELL1 NELL2 NES NETO2 NEURL1 NEURL3 NFASC NFIL3 NFKBIA NGEF NGFR NGRN NHERF4 NIBAN2 NIP7 NKAIN1 NKAIN3 NKD2 NKPD1 NKX2-2 NKX3-1 NLGN1 NLRC5 NLRP1 NLRP3 NOD1 NOD2 NOL4 NOL4L NOP53 NOS1 NOS2 NOSTRIN NOXA1 NPFF NPHS1 NPTXR NR1D1 NR1D2 NR2F2 NR3C2 NRCAM NREP NRG2 NRK NRTN NRXN3 NSMCE1 NSUN4 NT5C3A NT5E NTAQ1 NUDT13 NUDT14 NUDT16L1 NUF2 NUP210 NUPR1 NUSAP1 NXN NXPH2 NYAP1 OBSL1 OCIAD2 OGN OLFM1 OLFML2A OLFML3 ONECUT2 OPCML ORC1 OSMR OSTM1 OTOA OTUB2 OTUD7A OTUD7B OTX1 OVOL1 OVOL2 P2RX3 P2RX7 P2RY12 P2RY13 P2RY14 P3H4 PADI1 PADI2 PADI6 PAK3 PAK6 PALMD PANX1 PAPPA2 PAPSS2 PAQR5 PAQR6 PARM1 PARP12 PARP14 PARP9 PARPBP PBX3 PCCA PCDH17 PCDH18 PCLAF PCLO PCNA PCNX2 PCOLCE2 PCP4 PCP4L1 PCSK6 PCYT1B PDE10A PDE12 PDE3A PDE4C PDE6A PDGFRL PDK2 PDK3 PDK4 PDLIM2 PDZK1IP1 PDZRN4 PEBP1 PECR PEG10 PELI3 PENK PERP PEX5L PFDN5 PFKFB4 PFKM PGAP4 PGF PGLYRP3 PGLYRP4 PHACTR2 PHLDA3 PHLDB3 PHOX2A PHOX2B PHYHD1 PI15 PI3 PIEZO2 PIK3C2G PIK3R3 PIM1 PIM3 PIN1 PINK1 PIP4K2B PITPNM3 PITX1 PKHD1 PKP1 PKP3 PLA2G2C PLA2G3 PLA2G4E PLA2G4F PLA2R1 PLAC8 PLAG1 PLAGL1 PLB1 PLCD1 PLCD3 PLCH1 PLEC PLEK2 PLEKHG1 PLEKHH3 PLEKHM1 PLEKHN1 PLG PLIN3 PLK2 PLK4 PLN PLP1 PLPP3 PLPPR3 PLPPR5 PLVAP PML PMVK PNLIPRP3 PNMA2 PNPLA1 PNPT1 PODN PODXL PODXL2 POF1B POFUT2 POLD4 POLE POLE4 PON3 POPDC2 POU2F3 PPA1 PPARGC1B PPDPF PPEF2 PPFIBP2 PPIP5K1 PPL PPP1R12B PPP1R13L PPP1R3B PPP1R3C PPP1R3G PPP2R5A PRC1 PRDM1 PRDM16 PRDX2 PRDX4 PRDX6 PRELP PRG4 PRICKLE2 PRICKLE3 PRKAR1B PRKCB PRKCH PRKCQ PRMT2 PRND PROCR PROM1 PROM2 PRPH PRSS12 PRSS27 PRSS35 PRUNE2 PRXL2A PRXL2B PSAPL1 PSD4 PSIP1 PSMG3 PSORS1C2 PTGDR PTGES PTGIS PTK6 PTN PTOV1 PTPN5 PTPRCAP PTPRD PTPRJ PURA PVR PWWP2B PWWP3B PYCR3 PYGB PYGO2 QDPR QPCT QTGAL RAB11FIP1 RAB25 RAB38 RAB39B RAB3C RAB44 RAB7B RABAC1 RAD51 RAET1E RALB RALYL RAPGEFL1 RARB RARG RASSF10 RASSF5 RASSF7 RASSF9 RBM18 RBM24 RBM47 RBP1 RBP2 RBP4 RBPMS2 RC3H1 RDH10 RDH12 REEP4 RELT REPS2 RERGL RESF1 RET RFLNA RFX3 RGMB RGS1 RGS5 RHBDL2 RHEBL1 RHOA RHOU RHOV RIGI RIMKLA RIMKLB RIMS1 RIMS2 RIMS3 RIMS4 RIN1 RIOK3 RIPK4 RNASE6 RND3 RNF115 RNF128 RNF182 RNF185 RNF208 RNF213 RNF215 RNF222 RNF223 RNF39 RNF7 RNH1 ROMO1 ROR2 RORC RPA4 RPGRIP1 RPL13 RPL13A RPL15 RPL18A RPL22 RPL24 RPL27A RPL35A RPL36AL RPL39 RPL7A RPLP2 RPRM RPS12 RPS14 RPS19 RPS21 RPS23 RPS28 RPS3 RPTN RRM2 RSAD2 RSPO3 RTN1 RTP4 RUNX2 RYR2 RYR3 S100A16 S100A2 S100A4 S100A7A S100A8 S100A9 S1PR5 SACK1A SACK1B SACK1C SACK1G SALL1 SAMD12 SAMD13 SAMD5 SAMD9 SBK1 SBSN SBSPON SCAF4 SCAND3 SCEL SCG3 SCIN SCML4 SCN2A SCN3A SCN5A SCN7A SCN9A SCNN1A SCP2 SCRG1 SCUBE1 SCUBE2 SDC1 SDF2 SEC14L2 SEC14L5 SEC61B SELENBP1 SELP SELPLG SEMA3A SEMA3D SEMA4B SEMA4D SEMA4G SEMA6D SEPTIN11 SEPTIN3 SEPTIN4 SERPINB1 SERPINB11 SERPINB12 SERPINB5 SERPINB7 SERPINF2 SESN2 SEZ6 SEZ6L2 SFN SFRP1 SFRP2 SFTA2 SFXN5 SGO1 SGO2 SGPP2 SH2B3 SH2D4A SH2D4B SH3BGR SH3BP1 SH3RF2 SHC3 SHCBP1 SHISA2 SHROOM3 SIDT1 SIGLEC11 SIK1 SIVA1 SIX1 SIX2 SIX4 SKA2 SLAIN1 SLAMF1 SLAMF8 SLC10A5 SLC12A1 SLC12A2 SLC12A7 SLC14A1 SLC16A1 SLC16A14 SLC22A17 SLC22A31 SLC23A1 SLC24A3 SLC25A1 SLC25A30 SLC26A3 SLC26A9 SLC28A3 SLC2A1 SLC2A10 SLC2A11 SLC2A4 SLC31A2 SLC34A3 SLC35E4 SLC40A1 SLC41A2 SLC46A2 SLC46A3 SLC4A10 SLC4A8 SLC4A9 SLC5A1 SLC5A3 SLC5A7 SLC60A1 SLC67A1 SLC6A11 SLC6A14 SLC7A14 SLC7A5 SLC9A2 SLC9A3 SLC9A4 SLCO2A1 SLCO5A1 SLFN11 SLIT1 SLITRK4 SLURP1 SMARCA1 SMARCAD1 SMC2 SMC3 SMC4 SMIM18 SMIM5 SMIM7 SMPD3 SMPDL3B SMPX SMTN SMYD1 SMYD2 SNAP25 SNCAIP SNCG SNED1 SNN SNRPE SNTG2 SNX22 SNX31 SOAT1 SORBS1 SORBS2 SORCS1 SORCS2 SORCS3 SORD SORL1 SOX11 SOX12 SOX4 SP110 SP7 SPATA13 SPDYA SPHKAP SPINK1 SPINK9 SPINT1 SPINT2 SPNS2 SPON1 SPP1 SPP2 SPRY3 SPSB3 SPTBN2 SPTBN4 SPTLC3 SPTSSB SQLE SQOR SRGAP1 SRRM4 SRSF12 SSC5D SSNA1 SSPN SSTR2 ST18 ST3GAL1 ST6GAL2 ST6GALNAC5 ST8SIA1 ST8SIA3 ST8SIA5 STAB2 STAG3 STAMBPL1 STAP1 STAP2 STARD5 STAT1 STEAP1 STEAP4 STING1 STK38 STK38L STMN1 STMN2 STMN4 STOX1 STOX2 STX19 SULF2 SULT1C2 SULT2B1 SUPT4H1 SUSD3 SUSD5 SV2A SVEP1 SVOP SVOPL SYNM SYT13 SYT4 SYT5 SYTL1 SYTL2 TAC1 TACC2 TACC3 TACR1 TACR2 TACSTD2 TAFA2 TAGLN TAGLN2 TAMALIN TANC1 TANK TAOK3 TBC1D10A TCF7 TCHH TCHHL1 TCN1 TCP11L2 TDRP TEAD4 TEC TEF TENM1 TENM3 TENT5B TESK2 TET1 TEX14 TEX15 TEX22 TFAP2A TFAP2C TFF2 TFF3 TFPI TFRC TGFA TGFB1 TGIF2 TGM1 TGM3 TGM5 THBS4 THEM5 THEMIS2 THSD4 THSD7B TICRR TIFA TIGAR TIMM17B TK1 TLL2 TM7SF2 TMED1 TMED9 TMEFF1 TMEM106A TMEM116 TMEM117 TMEM121B TMEM132B TMEM151B TMEM154 TMEM169 TMEM171 TMEM176A TMEM178B TMEM184A TMEM196 TMEM200C TMEM229A TMEM26 TMEM266 TMEM40 TMEM41A TMEM43 TMEM45B TMEM79 TMEM86A TMEM9 TMEM91 TMEM97 TMEM98 TMPRSS11D TMPRSS13 TMSB15B TNC TNFAIP2 TNFRSF11B TNFSF10 TNIP1 TNK2 TNMD TNNI1 TNNT1 TNNT3 TNS4 TNXB TOP2A TOR4A TOX3 TP53I13 TP53INP2 TP63 TP73 TPD52L1 TPH1 TPM2 TPM4 TPMT TPO TPRG1 TPT1 TPX2 TRAM1 TRAM1L1 TREM2 TRHDE TRIM16 TRIM17 TRIM21 TRIM25 TRIM28 TRIM29 TRIM40 TRIM67 TRIM71 TRMT61A TRPA1 TRPC3 TRPC5 TRPC6 TRPM2 TRPM3 TRPM6 TRPV3 TSPAN2 TSPAN33 TSPAN9 TSPO TSPYL5 TST TSTD1 TTC39C TTC6 TTK TTN TTR TTYH2 TUB TUBA1A TUBB4A TUFT1 TUT7 TVP23A TWIST2 TXNIP TYMS UBA7 UBAC1 UBASH3A UBE2C UBE2J1 UCHL1 UCHL3 UFSP1 UGT8 UHRF1 ULBP3 UNC13C UNC5D UNC79 UPK1A UPK1B UPP1 USHBP1 USP50 USP54 VAMP5 VASH1 VAT1 VAV3 VCAN VDAC2 VEPH1 VGLL1 VILL VIP VNN1 VSIG10L VSIG4 VTCN1 VTN VWC2 WASF3 WDFY4 WDHD1 WDR38 WDR6 WDR72 WDR90 WFDC2 WNK4 WNT16 WNT3 WNT3A WNT7A WNT7B WT1 XAF1 XCR1 XDH XG XKR4 XKRX YBX3 YES1 YPEL1 YPEL3 YWHAG ZAR1 ZBED8 ZBP1 ZBTB20 ZBTB42 ZBTB7B ZBTB7C ZBTB9 ZC3H12A ZC3H12D ZC3HAV1 ZFP36 ZFPM1 ZMAT2 ZMYND19 ZNF112 ZNF114 ZNF185 ZNF213 ZNF219 ZNF25 ZNF260 ZNF268 ZNF300 ZNF322 ZNF385B ZNF395 ZNF436 ZNF444 ZNF483 ZNF536 ZNF662 ZNF70 ZNF71 ZNF711 ZNF750 ZNF804A ZNF875 ZSCAN12
Column: Table4.XLSX-DE_mRNAs-Supplementary_Table_4_The_FPKM_values_of_the_DEGs_identified_in_goat_rumens
Caption: Click here for additional data file

Paper: PMC9449361
